Paper: PMC4926192
Source: Rummagene, which extracts columns of genes from supplementary tables. Genes are given as human symbols even where the study used another organism, and not in the table's order.

Column: viruses-08-00172.nxml--40_FA_1_Tubes
Caption: (each aliquot representing 1−2 × 108 CFU) and spread on RM+100 µg/mL rifampicin plates (**Table 5**)  Isolation and characterization of RifR CFU from 40 fluctuation assay (FA #1) tubes aInoculate 15 CFU/mL, Grow 48 h at 25 °CA4A6A7A9A10B1B8B10C1C4C5C6C7C10D1D2D3D5D6D7D8D9D10
Genes (14): ACKR2 C12orf57 C4A C5 C6 C7 CENPX DIO2 DIO3 ENPP3 MAB21L3 NDUFA2 TWF1 UBA7
